Gene lists read by software from the paper's tables and supplementary files (Rummagene). Names were converted to human gene symbols, whatever the organism studied; row order is not kept.

Genes (7): JAK3 BCORL1 BCOR ASXL1 FLT3 DNMT3A PIGA
Column: 277_2024_6152_MOESM1_ESM.docx-3-Somatic_mutation

Paper: PMC12031881
